Paper: PMC5477590
Gene lists read by software from the paper's tables and supplementary files (Rummagene). Names were converted to human gene symbols, whatever the organism studied; row order is not kept.

Column: cddis2017172a.nxml--Gene
Caption: we further evaluated the expression of 44 mouse lipid-regulated genes using a TaqMan Array (**Table 2**)  Expression of lipid regulated genes in the livers of mice from the FF modelABCA1ABCG1SOAT2ApoeCyp27a1HMGCRHMGCS1Insig1LDLRSREBF2STARD4TbxasACAT1Alox12Alox15Alox5Alox5apCD36FADS1FADS2FADS3GykHADHBLTA4HLTC4SLPLLXRPLA2PPARδPPARγSREBF1SCD1UCP2VLCADFABP4FABP5SLC16A6SLC27A1SLC27A3IL-1βIL-6COX-2TNF-α
Genes (29): ABCA1 UCP2 FADS3 LTC4S LDLR SLC27A1 STARD4 SLC27A3 PPARA ACAT1 ACADVL PTGS2 FADS2 CD36 SLC16A6 LTA4H ABCG1 LPL HMGCR SOAT2 FADS1 HADHB FABP4 SCD IL6 SREBF1 SREBF2 HMGCS1 FABP5
